Source: Rummagene, which extracts columns of genes from supplementary tables. Genes are given as human symbols even where the study used another organism, and not in the table's order.

Genes (49): ACLY, ACSL4, ARFGEF1, ARHGEF1, ARL8B, CAND1, CDC5L, CPSF4, CSDE1, DEF6, EHD4, FERMT3, FHL1, FLI1, FNBP1, FOXP4, GIMAP1, GNB1, GZMB, HGH1, INPP5D, KLHL36, LRBA, MNDA, MOB3A, MYH9, NIPBL, NLRC3, NMD3, NUB1, PABPC1, PDIA3, PMPCB, PSMA4, PTPRJ, RFC1, RHOH, SCFD2, SINHCAF, SOS1, SOS2, STAU2, STOM, USP9X, USP9Y, VPS54, XPO7, ZNF318, ZNF644
Column: EMS178742-supplement-Proteomics_Table_2.pdf-87-DUSP3

Genes (52): ADO, ALOX12, ARFGEF1, BLK, BMX, CENPW, COG1, CRACR2A, DCK, DHX57, EFL1, GMPS, IMPDH1, IRF4, KAT7, KDM2A, L3HYPDH, LIMS1, LTA4H, MTHFD1, MYBBP1A, MYL12B, NMRK1, NOL11, NPRL3, NUP160, NUP205, NUP93, PANK4, PARK7, PHAX, PPME1, PSMD1, PYHIN1, RAC2, RANBP2, RAP1A, RNF123, SEPTIN1, SKIC2, SMCHD1, SP140, SP140L, SPAG9, TBC1D15, TLN1, TSLIG3B, UBE2O, USP24, VAPA, WDR33, WDSUB1
Column: EMS178742-supplement-Proteomics_Table_2.pdf-89-GTF3C4

Genes (52): ABHD10, ACTR6, ADNP, API5, ARHGAP25, ATXN10, BAZ1B, BICRAL, BIRC6, CAPN15, CLIC4, CNOT12, CRYZ, DHRS4, DST, DTX3L, ELANE, ETFA, F8A3, GPD2, HSPA8, IFIT5, ITSN2, JAK3, JAML, KLHL6, KMT2B, LAP3, LMO7, NAGK, NLRC5, PIAS4, PISD, PRAF2, PRDX4, PREX1, PSMG2, RANGAP1, RING1, RPA3, SNX27, SUPT5H, TRRAP, TTC14, UBA2, UTP14A, VPS53, ZC3H12D, ZFYVE21, ZMYM2, ZNF451, ZYX
Column: EMS178742-supplement-Proteomics_Table_2.pdf-91-EXOSC7

Genes (52): ACOT7, ACTN1, ADK, CACTIN, CBX1, CYTH1, DCUN1D1, DPAGT1, DUS2, DYNC1H1, EEF2, FBXO38, GABPA, GATB, GOLGB1, HAUS6, HPF1, IDNK, IKBKG, IP6K1, KBTBD11, LIMS1, LRRC59, MTMR2, NEK7, NNT, NT5C3A, PARP9, PDXDC1, PRKCB, PRKCH, PTPA, RABIF, RAP1A, RNF213, RNF34, RPL3, RPLP1, RPS12, RREB1, SART3, SHKBP1, SMARCA2, SMARCAD1, STK17B, SYNE1, TLN1, TXNIP, UNK, XPO5, XRCC5, ZNF687
Column: EMS178742-supplement-Proteomics_Table_2.pdf-93-PIP5K1A

Genes (52): ABCF2, ABI3, AK2, AKAP9, ANKRD44, ARHGEF2, ASH2L, ATP6V1G1, COG1, CPT1A, CRACD, DIAPH2, DNAJB1, EIF2B4, ENOSF1, FMNL1, FOXN3, GAPVD1, GNB1, GRK5, HSPH1, HTT, INPP5D, INTS9, LIN37, MDC1, MDN1, NAPRT, NCAPD2, NCAPD3, NSA2, NUMA1, NUP88, ORC3, PDCD4, PDIA3, PLA2G4A, PLCL2, PURB, RPA1, SCFD2, SLFN5, SMARCD1, SPG11, SWAP70, TBC1D1, TLN1, TMEM248, UBN1, UROD, ZMYM3, ZNF185
Column: EMS178742-supplement-Proteomics_Table_2.pdf-94-PRMT1

Genes (48): AHCTF1, ANKLE2, ANKS3, ARAP1, ARHGEF40, ATG2A, CCAR2, CFAP97, DALRD3, DNM1L, EIF3CL, EML2, FER, GCFC2, HECTD1, HELZ2, HMGCS1, HYAL1, IKBKB, L3MBTL2, MAT2B, MBNL1, MRPS16, N4BP1, NUDCD1, OPLAH, PAXBP1, PDP1, PIAS1, POLDIP2, PTPN9, RAD17, RASA1, RGP1, SLC25A20, SMYD5, SP110, TBCE, TNK2, TNS3, TRIM27, TRIM33, TTC38, U2AF1, UBA3, UBE2O, UNC13D, ZZEF1
Column: EMS178742-supplement-Proteomics_Table_2.pdf-97-ARHGEF11

Genes (51): ACD, ANO6, ATM, CHD1L, COPS7B, CSNK1G1, DIAPH2, DOCK11, ECHS1, ELP4, EMILIN2, EP400, EXOSC1, FCHSD2, FYN, GPD2, LASP1, LUC7L3, MACROH2A1, MAPKAPK3, MED12, MSH6, MT1E, MYH9, MYO1F, NCF1, NLRC5, OSBPL8, PPAT, PRMT3, RASGRP2, RPL28, S100A8, SELPLG, SIPA1, SLFN5, SMARCA4, SMARCC1, SMG5, SMPD4, SSH1, SYNE2, TAF15, TRA2B, VAV1, WDR45, ZC3H13, ZFP82, ZMYM2, ZNF800, ZNF836
Column: EMS178742-supplement-Proteomics_Table_2.pdf-99-ABCC1

Genes (51): ACTMAP, ADSL, AKAP17A, ANXA6, BANP, CAD, CCS, CMAS, CNTRL, DDI2, DHRS4, DNTTIP2, DR1, EEF2, EEFSEC, FXR2, HSPA9, KDM3B, MED14, METAP2, NAIP, NEURL4, NHLRC2, OAS3, ODR4, PARP16, PARVG, PCNA, PDCD6IP, POLR2B, PPP4R2, PPP6R3, PRMT1, PSMB1, PTK2B, R3HCC1L, RARS2, RNF213, ROCK2, SAMHD1, SEC13, SMCHD1, SNAP23, SSNA1, STAT6, SYK, TBC1D5, UBE3B, USF1, XPO5, XRN1
Column: EMS178742-supplement-Proteomics_Table_2.pdf-100-XPNPEP1

Genes (51): ACO2, AHNAK, APAF1, BAG1, BCL7C, BOLA3, CLCN3, CTCF, DOK2, DSTN, EFL1, ELMOD2, ELOA, EML2, FMNL1, GFM1, GIGYF2, GMEB1, GYS1, HK2, HNRNPM, INPP5K, LPXN, MVD, NDUFB11, NFX1, NOP56, NUP155, NUP160, OGT, PBRM1, PIK3CD, PLEKHF2, PPP2R1A, PPP2R1B, PYCARD, RAP1GAP2, RASGRP4, RPS6KA1, RPS6KA3, SETD1B, SP4, SRSF3, STK39, TAGLN2, TUBGCP3, UTP15, WDFY3, WDR44, ZFR, ZZEF1
Column: EMS178742-supplement-Proteomics_Table_2.pdf-101-NSUN4

Genes (52): ARHGAP21, B4GALNT1, BOP1, CELF2, CHMP5, CNN2, CNOT4, COPB1, CTSB, DAXX, DCK, EPS15, EXOC2, FHL1, HERC1, HUWE1, IRAK3, KIF21B, L2HGDH, L3HYPDH, LIMD2, MMS19, NAA16, NIT2, NLRP1, NUDC, PAG1, PATJ, PGK1, PML, POLR3B, PPIG, PREX1, RACK1, RFLNB, RIPK3, RNF31, RPL32, RPS21, RPS26, SAMD1, SCRN1, SMAD2, TIPRL, TMEM259, TRAF6, TRANK1, TRMU, UBASH3B, UBE3C, USP36, XPO6
Column: EMS178742-supplement-Proteomics_Table_2.pdf-103-DENR

Genes (52): ADCK1, AGGF1, ALAD, ANKRD44, ATG7, BRAT1, BRD1, CA8, CBLL1, CDC123, DDX39B, E2F4, GNB1L, HGH1, HIBCH, HSP90AA1, INPP5B, ITGAM, ITGAX, KDM4B, LSM14A, MAPK14, MCM3, MEMO1, MMS19, NPLOC4, PDCD4, PDHA1, PFKFB4, PHKG2, PREB, PREX1, PRPF31, PSMD11, QNG1, RASGRP4, RASSF5, RNF213, SLC15A5, SLC25A4, SLC25A6, STK11IP, TARS2, THG1L, THOC2, THOP1, TRNAU1AP, UCHL5, UFL1, YDJC, ZC3H12A, ZMYM1
Column: EMS178742-supplement-Proteomics_Table_2.pdf-104-DARS

Genes (50): ANXA7, ATP2A2, ATP2A3, COPB1, CORO1A, DDX21, DEF8, DHX9, EED, ELOC, FNBP1, GSTO1, GTF3C3, HDAC4, HSPD1, MAPK12, MED30, NAA15, NAE1, NIBAN2, NR2C2, OGDH, PDIA3, PDLIM7, PPBP, PRKAR1A, PRKDC, RAD50, RAD9A, RBM39, RBM4, RBM4B, RECQL, RNF213, RNH1, RO60, RRP1B, RXRA, RXRB, SAMD9, SART1, SLC25A24, TCAF1, TGM2, TRMT10C, UBTF, VAV2, WDTC1, ZFYVE26, ZNFX1
Column: EMS178742-supplement-Proteomics_Table_2.pdf-105-MMS19

Genes (52): ABAT, AFTPH, AKAP10, AKAP11, AKAP13, ARRB1, CHAMP1, CMAS, DCAF1, DECR1, DNAJC13, ELP2, FHL1, GMDS, GTF2E2, JAK3, LNPEP, LRRK2, MACROH2A1, MIA3, MICAL1, MTMR6, NPL, NUP160, NXF1, PARP14, PGAM5, PHGDH, PIK3CB, PRKDC, PRR14L, PTK2B, RANBP2, RBM17, RCSD1, RIPK1, RNF31, SCAF1, SLTM, SND1, TFCP2, THEMIS, TRANK1, USP24, VPS28, WBP2, WDR1, WDR11, ZC2HC1A, ZMYM2, ZNF451, ZNF561
Column: EMS178742-supplement-Proteomics_Table_2.pdf-106-UACA

Genes (52): ADCY7, AFAP1, ARHGEF1, BABAM2, BCAS3, CENATAC, CLTC, COBLL1, CORO1C, DENND1B, DENND1C, DNAJC2, EIF3J, EPB41L2, FAM91A1, FGG, FUBP3, GBE1, GCN1, GINS3, HDLBP, HNRNPA3, HNRNPK, IMPA1, KDM3B, KIAA0513, LIMD2, LRSAM1, LTN1, LYST, PLEC, PML, PTBP3, RBBP5, RNF213, RRBP1, RRP12, RRP8, SLFN14, SQSTM1, SSH2, STX11, TBC1D1, TCAF2, TES, TLE5, UBA2, UBA6, UBE2O, UQCRC1, ZFAND5, ZFP64
Column: EMS178742-supplement-Proteomics_Table_2.pdf-107-CD8A

Genes (51): AGPS, ARHGAP45, BLTP3B, CASP1, CBL, CLIC1, CPSF6, DGKA, DNAAF5, EIF4ENIF1, ENOSF1, EPB41, FASTKD2, FHL1, GCA, GTF3C1, HCFC1, HERC5, LARS1, LMTK1, MCM3AP, MOSPD2, NELFCD, NOTCH4, NUDT3, NUMA1, PHIP, PLEKHA2, PML, PRKDC, QKI, RABL3, RNASEH2A, ROCK1, RPAP2, SAXO6, SIPA1, SIPA1L3, SMAD2, SND1, SRP68, SYNE2, TRAF2, TRIM24, TRIM33, TRIP12, TTC39C, TUBA4A, USP4, USP48, VCP
Column: EMS178742-supplement-Proteomics_Table_2.pdf-109-PCBP1

Genes (49): AARS1, ABAT, AKAP17A, ATXN2, CRNKL1, CYFIP1, DDHD2, DDX17, DDX5, DHX30, DLG1, DOP1B, EEFSEC, ESD, FAM76A, GLOD4, GMPS, GOLGB1, HNRNPK, KBTBD4, KHSRP, LY9, MARK2, MCM9, MCMBP, MYBBP1A, MYCBP2, NAMPT, NCKAP1L, NF1, NMRAL1, OAS1, PARP10, PI4KA, POC5, RABEPK, RAVER1, RBM28, RCCD1, SLFN5, SMURF2, TBL1X, TBL1XR1, TCP1, TMEM33, UBR3, UROS, WDFY4, ZNF598
Column: EMS178742-supplement-Proteomics_Table_2.pdf-110-CCT3

Genes (52): ALDOA, ANKRD44, APAF1, ARAP3, ASPHD2, ATIC, ATP2B4, BDH2, BLOC1S3, CLIC3, CTNNA1, DOCK9, DSTN, DTWD2, EPG5, F8A3, FKBP8, GLOD4, GTPBP6, HSP90AB1, IDH3A, IL17RA, ITPR3, KMT2B, MX1, NLRP1, NSD3, NUB1, NUP210, PABPN1, PGM1, PHF1, PLAA, PLEKHO2, POLG, PPP1R3D, PRKDC, PRMT1, RAB3GAP2, RASA3, RCAN1, RNMT, RPP38, SPG11, TECPR1, TEFM, TERF2IP, TNPO1, TRIM22, UBN2, ZAP70, ZYX
Column: EMS178742-supplement-Proteomics_Table_2.pdf-111-COL4A3BP

Genes (52): AGO1, ANXA2, AOAH, AP2B1, APPL2, ASAP1, BAG5, CBL, CORO1C, CPSF1, DARS2, DDAH2, DDX27, DOCK8, EDC3, FRYL, GIMAP4, GNL3L, HEATR5B, INPP4B, INPP5D, KBTBD11, KLHL36, LARP7, MED8, MICAL3, MORC3, MVB12A, MYH10, MYO1G, OTUB1, PAICS, PDPR, PNPLA6, PPFIBP2, PRPF6, PRRC2C, RNF213, SETD2, SIN3A, STAT5B, STK24, SYNE2, SYNE3, TALDO1, THEMIS2, TRAPPC13, TRIM33, TRIM4, TTC39C, UBR4, WDR3
Column: EMS178742-supplement-Proteomics_Table_2.pdf-112-GEMIN5

Genes (52): AMPD2, APTX, ARHGEF6, ATP11C, CASP1, CDK19, CEP162, CEP41, CLIP2, CNDP2, COPG1, DHX30, DMXL1, DOCK7, EEFSEC, EP300, FGD3, FLAD1, GCLC, HNRNPU, IDH2, IFI16, IMPDH2, INO80, INTS15, IQGAP1, JAK2, LLGL1, NAA15, NAPRT, NHSL2, NIBAN1, NUMA1, PDS5A, PIBF1, POGZ, PREPL, PRP4K, PSMD8, SLFN14, SNU13, SNX1, STAT5A, SYTL2, THNSL1, TNPO3, TUBB6, UCHL3, USP48, VAPA, YWHAE, ZC3H13
Column: EMS178742-supplement-Proteomics_Table_2.pdf-113-SUCLG1

Genes (52): AARSD1, ABRACL, ACAA2, ANP32A, CCT5, CKAP5, CORO1A, CTNNA1, CXorf38, CYLD, DDX60L, DIS3, DTYMK, EEIG1, FGD3, GCN1, GFUS, GGNBP2, GIMAP2, HSD17B11, ILF3, KLHL4, LGALS1, MBD2, MGMT, MKRN1, MYO1G, NOP9, NSMCE2, NUP210, OAS2, OGA, PIK3CD, PRKDC, PSMC6, RANBP2, RARS1, RPA1, SPR, TBC1D2B, THUMPD3, THYN1, TLN1, TLN2, TLR7, TNIP2, TSC2, TSEN54, UBR4, WDR81, XPC, YPEL4
Column: EMS178742-supplement-Proteomics_Table_2.pdf-114-CREBBP

Genes (51): ACAT1, ACSL1, ANAPC7, ANKRD44, ARAP1, ARHGAP45, ATF7IP, ATP13A1, C8orf82, CARS1, CDK4, CHCHD3, CHMP2B, COG7, COPA, DCUN1D4, DNAJC13, FARS2, FPGT, FTO, GCN1, GORAB, GRAP2, HMCES, HUWE1, IDH1, INTS1, LIMD2, LIMK1, MAP2K4, MED16, MRTFA, NOP58, NUBP2, NUP205, PIP4K2C, PPIA, PRPF19, RAP1GDS1, RNF213, RPL11, RPL37A, SF1, SNX27, SRSF7, SYNE1, SYNE2, TASOR, TSR2, UBE2F, UBR4
Column: EMS178742-supplement-Proteomics_Table_2.pdf-115-CPSF3

Genes (52): ALG2, BBX, BTAF1, CD2AP, CHD2, CTBP1, DHX29, DHX36, DOCK8, EPX, ERCC6, EXOC6B, FBXO30, FBXW5, GLYR1, GPCPD1, HEATR5B, HNRNPLL, IFT27, KIF2A, LIMS1, LRBA, MAD1L1, MTMR6, MYCBP2, MYH10, NUMB, OGT, PARP9, PIK3IP1, PLCB3, PNP, POLR1A, PPA2, PSMD12, RNF146, RNF25, SAR1A, SBF1, SMG9, SYNJ2, TAF2, TAPT1, TP53BP1, TRAPPC4, TRIM27, UBA2, XRCC2, ZAP70, ZBTB1, ZNF276, ZNF318
Column: EMS178742-supplement-Proteomics_Table_2.pdf-119-NCBP2

Genes (51): ABRAXAS1, ALDH9A1, APOBEC3C, ARID1B, ATRX, BANF1, CAPN1, CAPN2, CDKN2AIP, CENPB, CPNE3, CPSF2, DNAJC13, FGD3, GAPVD1, GIT2, HNRNPD, HPRT1, IK, ITPR1, KANSL1, KBTBD8, KIF3A, LIMS1, LIMS2, MCMBP, NFKB2, NIPBL, ORC3, PCMT1, PRRC2C, RARS2, RASSF4, RBM34, RBM5, RIPOR1, RPL27A, RPS12, SCP2, SRP9, TBCEL, TBL2, TCERG1, TMLHE, TNPO3, TRAPPC13, TUBA1A, TUBA4A, VPS16, WDR81, ZC3HC1
Column: EMS178742-supplement-Proteomics_Table_2.pdf-121-STRN

Genes (51): AHNAK, ATAD1, ATG5, BLTP1, BYSL, CTSW, DCPS, DHX15, DOK2, EGLN1, EIF2B3, FLNA, GDPD1, GMPS, GTF2B, GTPBP4, HNRNPU, IFIT5, IPO5, ISCU, JAK3, KDM3A, KLF2, LIMD1, LRRC41, LTBP1, LYN, LYSMD2, MDC1, OSBPL1A, PHAF1, POLA2, PTPN12, RHOT1, RPL10, RPL23, SLC27A3, SP4, STAT1, TAF6, TARBP2, TBCK, TRAF6, TUBA1A, TUBA3D, TUBA4A, TUBA8, ZFAND1, ZMYM2, ZNF512B, ZYX
Column: EMS178742-supplement-Proteomics_Table_2.pdf-123-LRRC57

Genes (52): ACADVL, ACO2, AKAP13, AKAP8L, ALDOC, AP3M1, ARHGAP12, BCL2A1, CARD6, CCDC51, CTC1, CTSC, CZIB, DDX1, DIAPH2, DTX3, EMSY, ERCC2, FGD2, FXR2, GCLM, GOLPH3, HOPX, HTT, INO80, ISCU, KSR1, MBD1, MON2, MPI, NARF, PIGQ, PIP4P1, PIP4P2, PKHD1L1, PPTC7, PRKD3, RABGEF1, RHOH, RING1, RNF31, SEC31A, SKIC3, SLC25A22, SP100, TASP1, TBC1D24, TGFBR2, THEMIS, VRK2, ZC3HAV1, ZFAND3
Column: EMS178742-supplement-Proteomics_Table_2.pdf-124-PTP4A2

Genes (51): AKR1B1, ARL8B, CHD1, CHD7, CHD8, CHD9, CIAO1, CLTC, CNST, COPG1, CSK, CWF19L1, DHX15, FBH1, FEM1B, GLRX3, HNRNPM, HSD17B10, IREB2, LARP4B, LYPLA2, MACO1, MAST3, MYD88, MYO1C, NCOA5, NLRC5, NOL6, OPA1, PDLIM7, PFKFB2, PFKFB4, PKM, POLR3E, PSMD1, PUS7L, RLF, SDHB, SH3BP1, SLC4A2, SPTAN1, SQOR, SRPRB, SSH3, TBC1D24, TLN1, TTC39C, USP5, VPS53, ZBTB11, ZNF165
Column: EMS178742-supplement-Proteomics_Table_2.pdf-125-OXCT1

Genes (51): ARHGAP45, ATL3, ATP2A3, ATP5F1A, BOD1L1, C1QBP, DHX37, DNTTIP1, EGLN1, EIF4G1, EML4, EPRS1, ERCC6, ERO1A, FPGT, GIMAP7, GLE1, HERC1, INF2, NAP1L1, NSUN2, NUP205, NXF1, PAICS, POLR1A, PSME2, PSME4, PTEN, PTRH1, RAD54L2, RAPGEF1, RASSF4, RBPJ, RIPOR2, RNF146, RNF213, ROCK1, RPS2, RPS3A, SEC24C, SKA3, SLC25A1, SLC25A12, SLC25A13, SLFN5, SMC1A, SMC6, STXBP2, TARDBP, UTRN, ZAP70
Column: EMS178742-supplement-Proteomics_Table_2.pdf-126-CAPN2

Genes (52): ACOT2, ADAR, ARFGEF1, ARFGEF2, CAMK2D, CASP1, CEP128, CNTRL, CPNE2, CTSB, CTSC, DDX27, DDX51, DOCK11, EHBP1L1, EIF3A, ELAC2, EPM2AIP1, ERI1, EXOC1, GMIP, HCK, HSD17B12, IL16, IMPACT, KDM6B, KLHDC4, LYST, MAP2K3, MAPK14, MIDEAS, NAA15, NPLOC4, PRKDC, RIGI, RSBN1L, SAP18, SRGAP2, SYNE1, SYNRG, TDRKH, TRRAP, UBA6, UBIAD1, UBQLN4, VPS11, ZBTB1, ZC3H11A, ZC3H15, ZC3HAV1, ZFP41, ZNF346
Column: EMS178742-supplement-Proteomics_Table_2.pdf-128-SAP30

Genes (52): ANAPC2, APPL2, ARAP1, ATP6V1A, CACUL1, CAPZA2, CAST, CCT8, CD37, CDK4, CIC, CNN2, CRKL, DNM1L, DOCK2, EEF1A1, EPRS1, EXOC2, EXOSC9, FCF1, FLNA, HECTD3, IKBKB, JAK1, KDSR, LDLRAP1, LST1, MORC3, MTMR12, NEK7, NELFB, NFKB2, NOP56, NUDCD1, OTUD4, PAN2, PRKCA, PRKCB, PSAT1, RNF114, RPL34, SAFB2, SAMSN1, SH2D3C, SLU7, TBCK, TRIM25, UBA7, UBR2, VPS72, WDR89, WIPF1
Column: EMS178742-supplement-Proteomics_Table_2.pdf-129-OTULIN

Genes (52): ACSL4, AFG2A, ARAF, CCDC25, CELF1, CHAMP1, CHML, CLUH, CMTM7, COASY, CPSF2, DMXL2, EEF2, EPPK1, FHL1, FUBP1, GCOM1, GOLGA3, GPX4, HSPD1, IVNS1ABP, IWS1, JAK3, LAS1L, MACF1, MAPRE3, NEK9, NIT2, NLRC4, NUP214, PCM1, PDCD7, PLOD1, RAB10, RAD1, RAF1, RBBP7, RNH1, SDCCAG8, SLC27A1, THOC2, TINF2, TLN2, TMEM174, TNIP2, TP53BP1, TRIM26, TRIP6, UNC93B1, USP47, ZC3HAV1, ZZEF1
Column: EMS178742-supplement-Proteomics_Table_2.pdf-130-ARAP3

Genes (52): ACAA1, ACAP1, ACO1, ACSL3, AKR1C3, ANKHD1, ANKRD17, ARAP1, ARID2, BLNK, CAMSAP1, CCT2, CNOT1, COPG2, CRKL, DHX9, EPB41, ERN1, EXOSC6, FLNA, GARRE1, GATD1, HMOX2, HSD17B8, KAT6A, KAT6B, MALT1, MAP3K4, MBNL1, MCM6, MIB2, MRM3, MTA1, NHP2, NPC1, NUP153, NUP62, PDP1, PIK3R6, RAD51C, SGK3, SH3GL1, TEC, TRMT2A, UBE3A, VAC14, VPS13B, VPS29, WDR13, XPO5, ZMYM4, ZRSR2
Column: EMS178742-supplement-Proteomics_Table_2.pdf-131-RANBP6

Genes (51): AFG2B, ALMS1, AMPD3, AP3D1, ATP6V1C1, C17orf75, C1orf174, CBL, CBLB, CPNE3, CRYZ, CUL1, EIF3K, GAB3, HARS1, HEATR5B, IQGAP2, KMT2B, L2HGDH, MACROD1, MAP7D3, MRI1, MYD88, MYO1F, NFATC3, NLRP3, NOP58, NR2C1, NUMA1, PEPD, PHF1, PRMT9, PRPF4, PTK2B, PXN, RNF34, RPS6KA4, SERPINB9, SH3BGRL2, SNRPN, STAG2, TADA3, THADA, TRIM33, UBR4, UPF3A, VPS35, VPS41, WARS1, ZNF512B, ZNFX1
Column: EMS178742-supplement-Proteomics_Table_2.pdf-132-FAM8A1

Genes (52): AFTPH, AGAP2, AGPS, ALDH6A1, ALKBH4, ARFRP1, ATG14, AVEN, CCDC50, CDA, COQ8B, DAGLB, FGR, FLNA, GBF1, GLIPR2, GNLY, GUCY1A1, HERC1, HSDL1, HUWE1, IL16, IPO9, L3MBTL2, MAP2K2, MAP4, MMRN1, MYH10, MYH9, MYO9B, NDUFV1, NLRP1, NUB1, PARP14, PCCB, PELP1, PHF1, PIK3CD, PKM, POTEE, PTPRE, PXN, QRICH1, RECQL, RPA2, SBDS, SEC13, SYNE2, TACC1, TES, UTP25, WIPI2
Column: EMS178742-supplement-Proteomics_Table_2.pdf-135-ZC3HAV1

Genes (52): AARS2, AHCYL1, ALMS1, ANKFY1, ANKRD54, APOBR, ATP13A1, CDC37L1, CTSW, DDX52, DOK3, DUS1L, EIF2S2, ELOB, ERLIN1, ESYT1, GGPS1, GLIPR2, HDGF, HNRNPU, HSPA4, LRRK2, MAP2K6, MCRS1, MCU, MRPS9, MTA2, MTMR1, NABP2, OPTN, PCBP1, PECR, PELP1, PIGQ, PLAAT4, PPIL1, RAB30, RIPK1, RO60, SBF1, SEPTIN5, STAT2, TAOK3, TRAFD1, TRNT1, TXNDC12, UBE4A, UNC45A, UPP1, USP3, VPS18, ZMYND11
Column: EMS178742-supplement-Proteomics_Table_2.pdf-137-OASL

Genes (51): ARID4B, BMS1, BRAF, BTF3, CARS1, CAST, CYFIP2, DDX21, DIAPH2, DNMT1, FTSJ3, GCLM, GDI1, HTT, ITPR2, KLHDC3, LIMS1, LIMS2, MACF1, MBNL3, METAP1, MTMR14, NUMA1, PDK3, PDPR, PIK3IP1, PPP1R12A, PRDX1, PSMD4, RBKS, RELB, RNF169, RPRD2, RSBN1L, SCCPDH, SEH1L, SLC25A22, SRPRB, SRRM2, SSB, STIP1, STRAP, TAB3, TBCD, TEC, TMEM131L, TRIM22, U2SURP, VPS35L, ZC3H4, ZMYM2
Column: EMS178742-supplement-Proteomics_Table_2.pdf-138-RBM22

Genes (52): ARID4A, ARID4B, ATP2A2, BANK1, BUD31, CCR4, CD27, CEP192, CLTC, CROCC, CUL3, DMXL1, DNAJC13, DOCK2, GAR1, GIMAP8, GIT2, GPD1L, HACL2, HK2, HSP90AB1, IKBKG, INPP4A, INPPL1, MBOAT7, MDH1, MDN1, NEK9, NR3C1, NT5C3A, OAS1, PCK2, PDE12, PLIN3, PML, PPA1, RNPEP, RTCA, SPTAN1, SUN2, SYK, SYNE2, TBC1D2, TCP11L1, TDG, THOC1, TMEM94, TRPV2, UHRF2, UTRN, XPOT, ZC3H12D
Column: EMS178742-supplement-Proteomics_Table_2.pdf-139-NSMCE2

Genes (49): AARS1, ACAT1, ARFGAP3, ASMTL, BAG5, C1orf116, CHLSN, DDX24, DDX60, DMXL2, DPF2, EHMT2, EWSR1, EXOSC10, GPCPD1, HAUS4, HNRNPLL, JAK2, KHSRP, L3MBTL3, LMNB1, MAEA, MDH2, MED28, MORF4L2, MYH9, NGLY1, NUMA1, OSBPL8, PADI2, PDE12, PDXK, PLAA, PLCB2, POLR2A, PPP6R2, PRKDC, PTPRC, RIN3, RIPK1, RRP1B, SMCHD1, STAT2, SUN1, SUN2, UPF1, USP24, ZFP91, ZNF324B
Column: EMS178742-supplement-Proteomics_Table_2.pdf-141-SMARCAD1

Genes (51): ABCB1, ACAP1, AIFM1, AKAP8, AKR1C3, ATM, CD36, CDK12, CIP2A, DFFA, DHX37, DNM1L, FECH, FGD3, FLII, GLYR1, GNAI2, GTF2H1, HMGCL, IBA57, IL12A, LEMD3, LGALSL, LIG3, MDH1, MMS19, MSH2, NCKAP1L, NFIC, NOL8, NUP160, ODR4, OSBPL3, RASA3, RNF130, RNPEP, RPS12, SGF29, SHMT2, SHTN1, SIPA1L3, SPECC1, SPG11, SPOUT1, TACO1, TANGO6, TMEM63A, TUBB1, WNK1, ZMYM2, ZNF516
Column: EMS178742-supplement-Proteomics_Table_2.pdf-143-CISD3

Genes (52): AKR1B1, ALDH9A1, ARHGAP18, ARHGEF2, BTN3A3, CLIP1, CNOT1, CORO1A, CPT2, CSDE1, CSRP1, CYP51A1, DDX42, DPYD, GIGYF1, GTF3C1, HADHA, HEATR6, HK3, HUS1, IRS2, KBTBD11, KCMF1, KDM2B, LGALS1, MX2, MYO18A, NIPBL, NOAZFP, NTPCR, NUDT16L1, PAK2, PARP1, PRPF8, PRUNE1, PTBP3, RACK1, RASGRP4, RBPJ, RIMOC1, RPA1, RPS20, SERPINB9, SPECC1, SPEN, SPG21, SYNE2, TLR2, TPMT, TSLIG3B, ZBTB24, ZNF318
Column: EMS178742-supplement-Proteomics_Table_2.pdf-146-ABI3

Genes (52): AGO3, AHNAK, ALB, ANXA2, BCAT2, BPNT1, CCDC88B, CEP350, CHD6, CHD8, COPB2, CORO1C, CTBP1, CTNNA1, CTSD, CTSS, DICER1, DOCK11, DUSP6, FHIP2A, FLNA, FRMD4B, GIT1, LRRC57, MACF1, NCAPH, NIBAN2, NUP50, PARP14, PIK3CA, POLR2B, PUS7L, PYROXD1, QTRT2, ROCK2, RPS23, RPS8, SIPA1, SORBS3, SOS2, SRM, STAT3, TANGO2, TRANK1, TRAPPC8, TRIM28, TRIP12, TTLL12, URI1, USP34, WDR1, WDR6
Column: EMS178742-supplement-Proteomics_Table_2.pdf-150-ETF1

Genes (51): ACAD9, AHCTF1, AKAP12, AP5B1, ARMC1, BLMH, BOD1L1, BRAT1, CCAR1, COMT, DAPK1, DOCK10, DPH2, ELP5, FAF2, GBF1, GTF3C2, KRAS, LIPE, LMNA, MAML2, MCM3AP, MVP, PARP10, PELO, PHF14, PHF5A, POLR1B, PRF1, PROS1, PRRC2C, PTK2B, RADIL, RBM25, RECQL, RETSAT, RIGI, RPS6KC1, SETD1B, SF3A1, SIPA1L1, SPAST, STK26, TARS2, TNFAIP3, TRAFD1, TRIM25, TRIM65, VPS41, ZC3HAV1, ZYX
Column: EMS178742-supplement-Proteomics_Table_2.pdf-151-SKIV2L2

Genes (52): AAAS, ACO2, ADAMTSL3, AGO1, AGO2, AGO3, ATP1A1, BAG5, CCT7, CHD4, CLNS1A, CLTC, CNOT1, DDX51, DGKZ, DIAPH1, DYSF, FBXL15, FCHO1, FHL1, FLII, GAR1, GCFC2, GDI1, GDI2, GIMAP2, IMPDH2, LPCAT2, LTA4H, MACF1, MED1, MTMR3, NSMCE2, PARP1, PLCG2, PLEC, PMPCB, POLR2B, PREX1, PTGDS, RAB44, RSF1, RTF2, SAFB, SCAF4, SLA, STIP1, STRN4, TBCB, TNPO2, TPT1, YWHAH
Column: EMS178742-supplement-Proteomics_Table_2.pdf-152-CHD3

Genes (51): ALDH9A1, ANAPC7, ANKRD27, DTX3L, EEF1A1, EIF2S2, ESYT2, FAAP100, FCHO1, FLII, GMIP, GPATCH11, HACL2, HAUS4, HSPA1B, HSPA4, KATNB1, KDM1B, KLK8, LRRK2, MCM6, MDN1, MED23, MPO, MTG2, NUP88, PAN3, PFKFB3, PLEC, POLR3A, POLR3E, PPM1A, PPP2CA, PPP2CB, PTPRE, RAB3D, RARA, SCAF11, SEC24C, SNW1, SP110, SPTBN1, THEMIS2, THOC2, TKT, TRIM22, TRIP12, VPS13A, VPS13C, VPS18, ZNF512
Column: EMS178742-supplement-Proteomics_Table_2.pdf-154-SVIL

Genes (51): AKAP11, ANK3, ANP32B, APEX1, APOBEC3C, ARPC1B, CAPG, CCT2, CCT8, CYBB, DFFB, DMTN, DNAJC7, DOCK8, FBXO7, FGR, HADHA, HDAC1, HNMT, HNRNPU, HSD17B10, IKBKB, KCTD12, KDM3A, MAPK9, MCM5, NECAP2, NUMA1, P4HB, PARP14, PAXX, PHC3, POTEE, POTEI, PPM1M, PSMC6, PYCR3, RAB21, RACK1, RENBP, RNF213, RTF2, SNRPN, TCEA1, TCEA2, TMPO, TOR4A, TRAPPC10, XPOT, YEATS4, ZCCHC8
Column: EMS178742-supplement-Proteomics_Table_2.pdf-155-MICAL1

Genes (51): AHCTF1, ANXA11, ARHGEF2, ARHGEF6, ARID1A, ARID1B, BTAF1, CBFB, CDKAL1, CNTRL, COG7, CTBP1, CYRIB, DFFA, DNMBP, EDC4, EIF2S2, FCHSD2, FOXK1, GIT1, GRIPAP1, GTPBP2, KDM1A, LRCH1, LRSAM1, MLH1, MRPL39, MTAP, PCBP2, PHF1, PIK3R4, POLR2A, PPM1B, PRKDC, PRPSAP2, RPS11, SMCHD1, SPAG1, STAT2, TAP1, TBC1D2B, TCEA3, TIAM1, TRIM25, TRRAP, UBA3, UHRF2, USP15, VCP, ZFYVE16, ZNF106
Column: EMS178742-supplement-Proteomics_Table_2.pdf-156-RPLP0

Genes (50): ACAA1, AGO1, AGO2, AGO3, BOP1, CAPZB, CHD8, CMAS, COG8, DGKZ, DLD, FNBP1, GATAD2A, GMPR2, IAH1, IL16, KDM5C, LARS2, MDN1, MIDEAS, MRPL33, MTHFD1L, NCBP1, NFKB1, NFXL1, NR2C2, PGLS, PHF23, PI4KA, POLR3E, PSMD9, PYCR3, RASGRP4, RGS14, RNPC3, RRP8, SASH3, SEC23A, SIPA1, SMC1A, SPTBN1, TRAF6, TRIM33, TRMT61A, UBA6, UBE3A, UHRF2, UPF2, ZFYVE27, ZNF136
Column: EMS178742-supplement-Proteomics_Table_2.pdf-157-HPRT1

Genes (51): ALKBH4, APOBEC3G, APRT, ARHGEF6, CAND1, CARMIL2, CLIC5, DLGAP4, DMD, EMD, FGA, FNDC3A, FRMD4B, GP9, HNRNPUL1, ITPKC, LRRK2, MIF4GD, MYLK, MYO9A, NAA50, NUAK2, PAK2, PARP14, PLEKHO2, PPP2R1B, PPP6R3, PRF1, PWP1, RABEPK, RAVER2, RBCK1, RGL2, RPL11, RPP40, SCRIB, SH3BP1, SMARCAL1, SNTB2, SNX27, SPECC1, TLN1, TMEM53, TRABD, TRPV2, TRRAP, UNC13D, VARS2, WDR48, WDR81, ZMYM2
Column: EMS178742-supplement-Proteomics_Table_2.pdf-158-WDR73

Genes (51): ACAA2, ACAP3, ALDH16A1, AP4M1, ATP6V0D1, BACH1, CNBP, COPE, COPS5, CPNE3, CYFIP2, DICER1, EFTUD2, ERAL1, FKBP15, FTSJ3, GID4, GNL3L, GSKIP, HARS2, HNMT, IDH2, INPP4A, ITCH, LYPLAL1, NUP205, PCIF1, PIKFYVE, PKM, PML, POLR1G, POLR3E, PRPF19, PTPN23, RAB18, RCC1, RPS3, RRAGA, RRS1, SAFB, SAFB2, SART3, SF1, SMAD2, SRP54, SYNE1, TAF1, THEMIS2, VPS35, ZBTB1, ZMYND8
Column: EMS178742-supplement-Proteomics_Table_2.pdf-159-TNPO1

Genes (52): ACOX3, AFAP1, ARHGDIB, ATG7, ATP2C1, CERT1, COQ5, CTDSPL, CTIF, DCTN3, DDB1, DDX39B, DENND1A, DHX9, EXOSC7, FHIP2A, HYCC2, KDM4B, MAP3K2, MRPL37, MYO1C, NARS1, NEK9, OAS1, PAFAH1B1, PAICS, PHC2, PMVK, POLDIP3, PSMB3, PSMD3, RAB2B, RANBP2, RDH13, RIPK1, RIPK3, RPS8, SMAD2, SMU1, SPTB, TBCC, TCEA1, TCEA2, TES, TLN1, TRIM21, UBA6, VPS11, XRCC1, ZC3H7B, ZNF346, ZZEF1
Column: EMS178742-supplement-Proteomics_Table_2.pdf-160-OXR1

Genes (50): ADPGK, AKR1A1, ALKBH4, ANAPC16, ARHGAP45, ARL8B, ARMC6, ATG3, CAMK2G, CCT3, CDC40, CHERP, CSTF3, DDX6, DGCR8, DHRS7, DYSF, FHL1, FLNB, FNBP1, HERC3, HIP1, HMGB1, HMGB2, KDM3B, KDM5A, KIF4A, LIMS1, LMNA, NAXE, NUP54, PDS5A, PGRMC2, PLEKHF2, PPCDC, PSMC1, PTPRJ, RHOF, SIRT1, SLFN11, SLFN13, TP53BP1, TRIM65, USO1, VARS1, WDFY1, ZFAND3, ZMYND8, ZNF709, ZW10
Column: EMS178742-supplement-Proteomics_Table_2.pdf-161-CTSC

Genes (52): ACADSB, ADSS2, ALKBH4, ARHGEF2, CCAR2, CCZ1B, CNTN6, CREBBP, DCLRE1B, DMXL1, DOCK10, DOCK11, DOCK2, DOCK9, EEF2, EIF3E, EP300, EPG5, GNB2, HCFC1, KPNA1, LCP1, LRRC8D, LTBP1, MCM3AP, MGMT, MYO18A, NASP, NBAS, NBN, NUBP2, NUP153, PDE5A, PDK1, PIK3C2B, PIK3R1, PRDM10, PTGES3, ROCK2, RREB1, SCAF4, SEPTIN6, SUPT6H, SYNJ2, TANK, TARS1, TLE4, TUBA3D, VDAC1, WDR44, XPNPEP1, ZNHIT1
Column: EMS178742-supplement-Proteomics_Table_2.pdf-162-TEP1

Genes (50): ABCF2, ABCF3, ABTB3, ACP1, ACSS1, ANKLE2, AP4E1, ATAD2, ATM, CHM, CHORDC1, COXFA4, FBXL18, FLNA, FLNC, GATM, GSTZ1, ICAM3, INPP5B, ITGB2, ITPR2, IVNS1ABP, KPNA6, MACF1, MED15, MGA, NMRK1, NOL6, NSUN2, NUDT2, OAS1, PCBP1, PGLS, PHF5A, PIK3R1, PPA2, RAP1A, RASSF2, RNF141, SRI, SRPRB, SUGP2, TCF12, TRAF3IP3, TTC4, TUBA8, VDAC3, ZAP70, ZNF318, ZYX
Column: EMS178742-supplement-Proteomics_Table_2.pdf-163-TUBA1A

Genes (51): ABHD5, ADAT2, ADH5, AP1B1, AP2B1, ATP13A1, AUP1, BRPF1, CHD4, CSK, DOK1, DUSP12, EIF4G3, ETHE1, FLNA, FLNC, GDI2, GIGYF1, GSPT1, HSDL2, HSP90B1, LACTB, LASP1, LRBA, MAN2C1, MED24, NAA15, NCBP1, NDRG1, NDUFA10, NLRX1, OXCT1, PKM, PLEKHG3, PPP4R1, PRPF3, RAP1GDS1, RNF114, RPL23, SAFB, SETDB1, SLFN14, SNX17, SPHK1, TADA2A, TRIM28, UBASH3A, VPS39, WDR55, WDR82, XPC
Column: EMS178742-supplement-Proteomics_Table_2.pdf-165-USP16

Genes (52): ADRM1, ALOX12, ANKFY1, ANKIB1, ANXA7, APAF1, ARHGAP45, ATRX, CLTC, CNOT10, COPA, CTNNBL1, DDX24, DMXL2, DRG1, EPG5, G3BP1, HSPBP1, IFIT5, IREB2, KDM6A, KMT2D, LRPPRC, LSS, MAPK10, MCTS1, MDC1, METTL2A, MLH1, MTM1, MTR, NDUFS8, NT5C3B, PATL1, PHF3, PLD4, PRKD2, PTK2, PTRH2, RB1CC1, SETX, SFXN4, SLC27A4, SNRNP40, SSRP1, STAT2, THAP4, TLN1, TOP2B, TSFM, U2SURP, UTRN
Column: EMS178742-supplement-Proteomics_Table_2.pdf-166-SERPINB10

Genes (51): AKAP9, AP1B1, AP2B1, BABAM2, CASP3, CDC16, DCAF1, DDB2, DIDO1, DNAJA2, DPYSL2, DUSP22, EIF2A, FAM120A, GCC2, GTF2I, HERC6, KLRB1, KMT2C, LRCH4, MAPK9, MCM6, MED14, MED23, MRPS6, MSH2, NCBP1, NOA1, NUP205, OSBPL9, PARP1, PDCD11, PES1, PMS2, PXN, RAB31, RAD54L2, RAP1B, SETD1A, SLC2A9, SMAD2, SRXN1, TASOR, TENM4, TUBA1A, TUBA3D, TUBA4A, TXNRD1, UBE2L6, VPS13C, ZMYM3
Column: EMS178742-supplement-Proteomics_Table_2.pdf-168-EPM2AIP1

Genes (52): ACTR3, ARHGAP26, ASMTL, ATE1, BRMS1, C2CD5, CAVIN2, CD48, CRACR2A, CSK, DCP2, DHX37, DMXL1, DOCK11, EEF1A1, GIMAP8, GMIP, HIVEP2, IKBKE, KNTC1, MED12, MEFV, MFN1, MON2, MPI, MTAP, MYLK, NIN, NUP133, PCMTD2, PHF20L1, PIAS4, PIK3CD, RNF14, RNF40, ROCK1, RPL3, RSPRY1, SART3, SRM, TANGO2, TDRD3, TNS3, TRAF3IP3, TRAPPC8, UNC45A, USP7, ZC3H7B, ZC3HAV1, ZCCHC3, ZNF280D, ZNRD2
Column: EMS178742-supplement-Proteomics_Table_2.pdf-169-TAOK1

Genes (48): ACAT2, ADD2, ALPK1, ARHGAP31, ATG9A, BRMS1L, CARD11, DLAT, DNMT3A, DOCK10, DUSP6, FBXW11, FHIP2A, FLNA, FN3KRP, GFER, HPS4, INPP1, INTS2, ITPR3, LRWD1, MTMR6, NAIP, NSA2, NUAK2, NUP93, OTUB1, PANK4, PITHD1, PLEC, PREP, PTDSS1, RAI1, RCSD1, RPS3A, RUVBL2, SEPTIN6, TRDMT1, TRIM65, TWF2, TYSND1, UBE2D2, USP19, VARS1, VPS18, VRK1, XPO7, ZC3HAV1
Column: EMS178742-supplement-Proteomics_Table_2.pdf-170-CAPN1

Genes (52): AIMP2, ARFRP1, ARID4A, ATP13A1, ATP2A2, C2CD5, CASP9, CUL7, DDX60, EARS2, EHD3, EIF3A, EPB41L2, GAPVD1, HSPBP1, IFIT3, KAT6A, KAT6B, LSM14A, MED17, MRPL44, NCKAP1L, NPEPPS, NUBP2, NUP93, PHF6, PLEC, PPIH, PRKCD, PRKCH, PSMA7, PXN, RABGAP1, RAI1, RBM22, RNH1, RPP30, SF3A3, SHMT1, SLC25A6, SMARCA2, SMARCA4, SPTAN1, SUPV3L1, SYNE2, TLN1, TTF1, UBR4, USP9X, VPS13C, XPC, YWHAG
Column: EMS178742-supplement-Proteomics_Table_2.pdf-171-SLC25A4

Genes (52): ABHD14B, ATRX, BLTP1, BLTP3B, CLASP1, CLTC, CNOT9, DMAC2, DSTN, FUBP3, GALE, HK3, HSPA4, ILKAP, INPPL1, IPO13, IQGAP1, LPCAT2, MAP3K2, MAP3K20, MAP3K3, MAP4, MAPK10, MAPK9, MRPS9, NDUFA2, PITPNA, PITPNC1, PLEC, PRKDC, PRMT1, RANBP2, RB1CC1, RNPEPL1, SACM1L, SLC6A4, SND1, SNRNP200, SUMO1, TACC1, TASOR, TBCK, TBXAS1, TUBB1, TYW3, UBR2, UQCRC1, WDR37, XPO1, XRN2, ZFAND3, ZNG1A
Column: EMS178742-supplement-Proteomics_Table_2.pdf-172-IRF1

Paper: PMC7614775 (part 2 of 6)
